Paper: PMC6304751
Source: Rummagene, which extracts columns of genes from supplementary tables. Genes are given as human symbols even where the study used another organism, and not in the table's order.

Column: fgene-09-00655.nxml--Gene_name
Caption: A total of 9**5**  Candidate genes occurring within 400 Kb flanking of a haplotype for which the minor allele homozygous genotype was not observed and that had an effect on at least one of the fertility traitsCYP26B1GTSF1SCD5ENOPH1PCF11FASLGTNFSF4TNFSF18ITGB1TEX14SEPT4HSF5RNF43FGF18TLX3GABRPPCSK2
Genes (17): CYP26B1 ENOPH1 FASLG FGF18 GABRP GTSF1 HSF5 ITGB1 PCF11 PCSK2 RNF43 SCD5 SEPTIN4 TEX14 TLX3 TNFSF18 TNFSF4
